Paper: PMC8478352
Source: Rummagene, which extracts columns of genes from supplementary tables. Genes are given as human symbols even where the study used another organism, and not in the table's order.

Column: nihms-1739977.nxml--Antigen
Caption: (4/10), VECADHERIN (7/10), and VEGFR2 (2/10) in the majority of pcLEC populations (Figure 1B; **Table 2**)  Summary of pcLEC FACS Results Relative to HdLECVECADHERINCD31VEGFR2PODOPLANINVEGFR3CD90CD146
Genes (5): FLT4, KDR, MCAM, PECAM1, THY1
